Paper: PMC12960208
Gene lists read by software from the paper's tables and supplementary files (Rummagene). Names were converted to human gene symbols, whatever the organism studied; row order is not kept.

Column: 41375_2025_2844_MOESM4_ESM.xlsx-Suppl_Figure_5-Unnamed_1
Genes (93): CXCL3 CD46 ADAMTS4 PPL CD276 RAB13 BASP1 SLC39A10 PAPPA MDK IGSF8 ANGPTL4 SLC1A4 FZD8 IL2RA SLC16A1 ANG CD82 PLTP LTA GAA SPARC BOLA3 MMP12 B3GAT3 TM9SF3 MYADM SLC39A14 ANTXR1 PCDHGA11 TSPAN4 ICAM1 XYLT2 CCL17 ITGA4 YES1 TNFRSF1A IGFBP5 IL24 CD248 LIF COL1A2 MGAT5 TNFRSF8 GNB4 ADAM15 B4GALT1 HAPLN3 IDS SLC7A5 MFNG F3 CEMIP CD86 PCOLCE PTPRJ IL6 HSPG2 CR2 SIRPA FLRT2 ANTXR2 FBLIM1 IL4I1 FAM180A LY96 ADAMTS12 PDCD1LG2 IL11 ENPP1 HGF PIK3IP1 ERAP2 SLAMF1 CD48 CPA4 ESM1 LRP8 ITGAV IFI30 SLC3A2 CFB FAP MPZL1 CD99L2 PSAP SHISA5 ITGA6 PRSS23 CD320 SDC4 MAN2B1 CTSS

Column: 41375_2025_2844_MOESM5_ESM.xlsx-S3G-Unnamed_5
Genes (282): KIF7 PARD3 GPSM2 WDR62 RUMY1 KIF22 HELLS ORC6 MCM7 SERPIND1 XRCC2 UQCC1 KIF14 RGL1 MELTF CXCL13 GGH RUMY2 CCDC150 SAPCD2 NUF2 E2F1 TYMS AURKA PAQR4 ELOVL6 BRCA1 CXCL12 CENPU GDA ESCO2 CCL18 CDCA7 FBXO43 TSPAN4 KIF18A NFATC4 PLXND1 PLK1 HMGB3 PBK CDC6 CD163L1 IQGAP3 ECT2 ASPM COLEC12 ESPL1 WDR90 RAB3IL1 CCDC34 GMNN CRACD SMC1B CKAP5 RAD54L IGFBP2 SLCO2B1 MSH6 KIF23 CDCA8 ME3 CLSPN CEP55 ORC1 MELK DDX11 CDCA5 SGO2 SLAMF8 HASPIN STIL FRMD4A TSPOAP1 CDT1 PLVAP GTSE1 ZGRF1 KIF11 GJC1 HMMR RFC3 TM6SF1 C3 REXO5 RAD51AP1 POLQ ENOSF1 RUMY4 SHCBP1 RRM2 SKA3 CDCA4 HROB NRCAM CKS2 DNMT3B BIVM KIFC1 PRR11 POLE NCAPH FADS2 A2M AK4 E2F8 CCNB2 KNSTRN CDCA3 TOP2A C1QA KIF4A DCBLD2 TK1 MKI67 POLE2 SELENOP GINS2 RNF207 NDC80 DEPDC1B C1QC CD163 TNS1 CDK1 DTL NECTIN1 CHTF18 APOC1 CENPE STEAP3 SCD FOXM1 CCNF DIAPH3 ABCG2 CCNA2 DLGAP5 NOP16 BUB1 SAP30 COL3A1 ARHGAP11A FEN1 FANCI PALD1 SPARC KIF20A PHGDH FMNL2 NBL1 MAP3K20 NSD2 STRIP2 MND1 C21orf58 MYBL2 TICRR CGREF1 GINS1 SLC43A3 SMC4 TSPAN11 MCM4 GPNMB LPIN1 CDC20 KREMEN2 DNA2 BIRC5 CXCL9 ZWINT KIAA1549 RACGAP1 VWF EXO1 LMCD1 MRC2 NUSAP1 DLG5 ATAD2 FGF14 TTK MPZL2 LAMP5 MEX3A CDK2 TPX2 PTK7 CDCA2 RCN1 RASL10B DBN1 BUB1B PHLDB2 MERTK HJURP PRC1 RRAGD MCOLN2 TERT CIT MAD2L1 ANLN CDC25A BIRC7 SLC1A3 COL6A3 MCM10 NUPR1 TROAP NT5DC2 LTBP1 RECQL4 NFE2L3 CCDC80 CENPA TIMP3 SPP1 GINS3 AQP1 PIF1 KIF15 EZH2 CENPF ATAD5 RRM1 C1QB CKAP2L FABP6 BRIP1 CCNB1 SLC40A1 VCAM1 NCAPG AXL POLD1 EME1 TRIP13 C1S CIP2A NCAPG2 THY1 SPDL1 TRAIP LUC7L3 TMEM63C NEK2 NEIL3 UBE2C XK DAAM2 APOC2 SLC29A1 NREP TEDC2 A2ML1 GPSM1 AURKB TFPI LTB4R CNKSR3 ADD2 KIF2C PLK4 PKD2 GOLGA8A RARS1 CCDC74A SPAG5 E2F7 APOE AICDA DCAF12 GOLM1 DSCC1 UBD SKA1 KIF18B UHRF1 SCART1 ASS1
